Gene lists read by software from the paper's tables and supplementary files (Rummagene). Names were converted to human gene symbols, whatever the organism studied; row order is not kept.

Genes (130): MSN, IL1B, EZR, CTSD, SMOC2, SAA2, MAN1A1, HSPD1, IL6, MMP9, CCL2, TNF, PRKCA, WWC1, CHRDL1, CXCL6, PARK7, NEFL, SIRT1, HAPLN1, ENO2, PTPN6, THY1, IL4, IL2, IL10, CASP8, FKBP5, H2AZ1, CD300C, NCAN, PAPPA, CD200R1, PMP2, CD38, IL1RN, NBL1, DRD3, MTNR1B, CP, FCGR3B, ICAM1, NPPB, HGF, CFL1, PON1, KLKB1, GFAP, HPX, CCL28, CADM3, TNFRSF1A, FGG, GNLY, S100A12, CHI3L1, CCL27, INS, CHRM2, FGL1, NR2C2, MICA, THBS1, CKM, EZH2, PER2, NGF, CHKB, DRD2, F9, PPIF, STX1A, CD177, RTN4R, SERPINA3, CX3CL1, LTBR, CTSS, PROC, MUC1, RSPO1, CHRM4, NAMPT, CDH1, PLG, ITIH3, SFRP2, CCL11, THPO, HAGH, C4A, NAAA, SERPING1, ORM1, FAM107B, RETN, PF4, IL5, FSTL1, TNFSF9, MIF, TIMP1, EFNA4, CRP, MIA, FGF16, S100B, SAA1, CXCL11, LCN2, SLC6A3, CTSV, C5, CCL16, ICOS, CST5, IGFBP2, VEGFA, WFIKKN1, COMT, PLA2G2A, CD274, DCN, CRTAM, TYRP1, LRIG3, RGMA, SERPINE1, KITLG, MMP14
Column: pone.0309827.s004.xlsx-Sheet1-The_number_of_unique_proteins_gene_encoded_proteins_collected_from_the_included_articles_in_this_systematic_literature_review

Paper: PMC11658594
